Source: Rummagene, which extracts columns of genes from supplementary tables. Genes are given as human symbols even where the study used another organism, and not in the table's order.

Genes (30): AMH, ASB15, CRIP3, DMRT1, DNAH1, IQGAP2, KLHL7, MEFV, MRPS27, MYH8, PELP1, PKHD1, PRKAG2, RYR2, SF1, SLC28A1, SLCO4A1, SMPD3, SOX9, SRY, SYT7, TRIM50, TRRAP, UTP20, VAMP5, WDR62, WNT4, WT1, ZFHX3, ZNF341
Column: srep31088-s2.xls-Table_S6-Table_S6_Summary_of_all_primers_used_in_validation_of_exonic_variants
Caption: Supplementary Dataset 2

Genes (23): ASB15, CRIP3, DNAH1, IQGAP2, KLHL7, MEFV, MRPS27, MYH8, PELP1, PKHD1, PRKAG2, RYR2, SLC28A1, SLCO4A1, SMPD3, SYT7, TRIM50, TRRAP, UTP20, VAMP5, WDR62, ZFHX3, ZNF341
Column: srep31088-s2.xls-Table_S7-Table_S7_Results_of_exonic_variants_validation
Caption: Supplementary Dataset 2

Genes (37): AMH, AMHR2, ATRX, CYP17A1, DHH, DMRT1, EMX2, FGF9, FOXL2, FST, INSR, INSRR, LHCGR, LHX1, LHX9, NR0B1, NR5A1, PTCH2, SF1, SOX1, SOX10, SOX12, SOX13, SOX15, SOX17, SOX2, SOX3, SOX30, SOX4, SOX5, SOX6, SOX7, SOX8, SRD5A3, TCF21, WNT4, WT1
Column: srep31088-s2.xls-Table_S11-Unnamed_1
Caption: Supplementary Dataset 2

Paper: PMC4977463
